Paper: PMC11968517
Gene lists read by software from the paper's tables and supplementary files (Rummagene). Names were converted to human gene symbols, whatever the organism studied; row order is not kept.

Column: 281_2025_1047_MOESM2_ESM.xlsx-TFLink_x_JASPAR_2024-Unnamed_5
Genes (176): ATF1, ATF3, BCL11A, BCL11B, BHLHE22, CDX2, CREB1, CREM, CTCF, CTCFL, E2F1, E2F2, E2F4, E2F6, E2F7, E2F8, EBF1, EGR1, EGR2, EGR3, EHF, ELF1, ELF2, ELF3, ELK1, ELK3, ELK4, EPAS1, ERF, ERG, ESR1, ESR2, ESRRA, ETS1, ETV1, ETV2, ETV4, ETV6, FLI1, FOS, FOSL2, FOXA1, FOXA2, FOXA3, FOXK2, FOXO1, FOXP1, FOXP2, FOXP3, GATA1, GATA2, GATA3, GATA4, GATA6, GFI1, GFI1B, GRHL2, HIC1, HIF1A, HNF4A, HNF4G, IKZF1, IRF1, JUN, JUND, KLF1, KLF11, KLF12, KLF13, KLF15, KLF4, KLF5, KLF6, KLF7, KLF9, MAZ, MYB, MYCN, MYF5, MYOG, NEUROD1, NFATC1, NFIA, NFIC, NFIL3, NFKB1, NFKB2, NFYA, NFYB, NFYC, NKX2-1, NR1H3, NR2F1, NR2F2, NR2F6, NR4A1, NRF1, OSR2, OTX2, PATZ1, PAX5, PBX1, PGR, PITX3, POU2F2, POU5F1, PRDM9, RBPJ, REL, RELA, RELB, RUNX1, RUNX2, RUNX3, RXRB, SMAD2, SMAD3, SMAD4, SMAD5, SNAI2, SOX2, SOX4, SOX6, SP1, SP2, SP3, SP4, SP5, SPI1, SREBF2, STAT1, STAT3, STAT4, STAT5A, STAT5B, TBP, TBX2, TBX21, TCF12, TCF3, TCF4, TCF7L2, TEAD1, TEAD3, TEAD4, TFAP2A, TFAP2C, TFAP4, TFDP1, THAP1, TRPS1, VDR, YY1, ZBTB11, ZBTB12, ZBTB17, ZBTB26, ZBTB33, ZBTB6, ZBTB7A, ZEB1, ZFX, ZIC2, ZKSCAN1, ZNF263, ZNF281, ZNF341, ZNF35, ZNF384, ZNF449, ZNF549, ZNF574, ZNF680, ZNF692, ZNF740, ZNF770
